Paper: PMC6072915
Gene lists read by software from the paper's tables and supplementary files (Rummagene). Names were converted to human gene symbols, whatever the organism studied; row order is not kept.

Column: main.nxml--Genes_and_variants
Genes (6): CPT2 GBE1 HMBS NDUFA10 NDUFA6 NUBPL
